Paper: PMC8379448
Gene lists read by software from the paper's tables and supplementary files (Rummagene). Names were converted to human gene symbols, whatever the organism studied; row order is not kept.

Column: mmc1.docx-0-Target
Caption: Multimedia component 1
Genes (5): MBP GAPDH GFAP GAP43 NFASC
